Paper: PMC8471410
Gene lists read by software from the paper's tables and supplementary files (Rummagene). Names were converted to human gene symbols, whatever the organism studied; row order is not kept.

Column: cells-10-02266.nxml--Category
Genes (30): STIL SASS6 CEP57 CEP72 CCDC120 CEP97 PCM1 CEP78 NEDD1 CEP295 PLK4 CEP152 CCP110 CEP350 WDR62 CC2D2A CEP68 CEP19 LRRC45 CEP192 CETN1 AKAP9 CEP76 CEP63 CEP120 CCDC57 C2CD3 CCDC68 CEP128 CEP135
